Paper: PMC12674325
Source: Rummagene, which extracts columns of genes from supplementary tables. Genes are given as human symbols even where the study used another organism, and not in the table's order.

Column: KVIR_A_2589554_SM7945.xlsx-4thround-Unnamed_8
Genes (69): MOGS ZP2 LDHB WDR70 BBIP1 RBM19 P2RX5 RTN4RL2 MYO16 NDUFA3 ZMYND11 RBAK AZIN2 AADAC VPS37C GALNT6 ZFPL1 ZIC1 LRRFIP2 GANAB REXO4 GASK1B GOLGA4 CENPU REST PI16 RPS23 CDCA3 SLC35A1 GINS1 CDH9 DUSP4 SCYL3 RDH10 GSK3B ZMYND19 ARRDC5 BRPF3 RPL26 SDR39U1 SLC16A13 CHST11 RORB WNT5A GYG2 TPT1 GFUS ZFPM2 IPCEF1 GPR88 COPS7B PDE12 MRPL52 SLC9A1 MDGA1 RBSN SLC37A3 BIN2 ARF1 CPPED1 LGALS2 CD46 OSBPL1A PEX14 KIF13A CADPS OTX1 AKIRIN2 IFT20
